Paper: PMC6336839
Gene lists read by software from the paper's tables and supplementary files (Rummagene). Names were converted to human gene symbols, whatever the organism studied; row order is not kept.

Column: 41398_2018_342_MOESM5_ESM.xlsx-dPCR_probes_and_oligos-Target
Caption: TaqMan-based dPCR to validate some of the putative SNVs identified by WES (Supplementary Table **3**)  Supplementary Table 3
Genes (7): DEPDC5 EP300 FSTL5 GLUD2 MAGEE1 MCPH1 WNT10B

Column: 41398_2018_342_MOESM7_ESM.xlsx-hypothesis_free_geneset_results-Control_genes
Caption: gene sets (de novo mutations and prenatal genes) with SCZ that had odds ratio >**5**  Supplementary Table 5
Genes (6): GCN1 KCNV2 LRSAM1 PAFAH1B1 PLA2G4F POLA1

Column: 41398_2018_Article_342.nxml--Gene
Caption: A total of 32 sSNVs were in the final call-set, with 25 in cases (**1**)  Summary of identified somatic single-nucleotide variantsLRSAM1GCN1PAFAH1B1CDKN2AIPNLPOLA1PLA2G4FKCNV2SPATA5L1MCPH1MED8GRIK4DCUN1D4GLUD2MAGEE1ATP7AHMCN2OBSCNZSCAN4EP300FSTL5NOX4WNT10BDEPDC5COL23A1PMFBP1DEF8CARD14C19orf45SEPT3TEX15
Genes (30): AFG2B ATP7A CARD14 COL23A1 DCUN1D4 DEF8 DEPDC5 EP300 FSTL5 GCN1 GLUD2 GRIK4 HMCN2 KCNV2 LRSAM1 MAGEE1 MCPH1 MED8 NOX4 OBSCN PAFAH1B1 PLA2G4F PMFBP1 POLA1 SAXO5 SEPTIN3 TEX15 WNT10B XTBD1 ZSCAN4
